Paper: PMC8639922
Gene lists read by software from the paper's tables and supplementary files (Rummagene). Names were converted to human gene symbols, whatever the organism studied; row order is not kept.

Column: 42003_2021_2853_MOESM6_ESM.xlsx-Add_gene_names-gene_name; 42003_2021_2853_MOESM6_ESM.xlsx-Add_gene_names_2-Unnamed_2
Caption: of −2.15 (FDR-adjusted p-value of 9.51 E-12). Similarly, BC-1 cells also displayed a log2FC −1.64**3**  Supplementary Data 3
Genes (474): AAR2, ABHD17C, ABTB2, ACAT2, ACTR3, ADO, ADRB1, ADSS2, AFG3L2, AGAP3, AGFG1, AGPAT5, AHCYL1, AIM2, AKAP11, ANKRD10, ANKRD13D, ANKRD17, ANLN, ANXA2R, AP3M2, ARCN1, ARF6, ARHGAP23, ARHGDIB, ARL4C, ARPC5, ARPC5L, ARSK, ATG3, ATG4B, ATIC, ATP5PO, ATXN2, AURKA, AUTS2, B3GALT6, B4GALT2, B4GAT1, BCCIP, BCL2L11, BCL2L13, BCOR, BET1L, BHLHE22, BLMH, BOLA3, BORA, BORCS6, BPTF, BRWD1, C11orf58, C17orf58, C1QBP, C1orf74, C2orf69, C8orf33, CACYBP, CALU, CAPRIN1, CAPZA2, CASC3, CBX1, CBX4, CCDC117, CCDC66, CCDC86, CCNB1, CCND2, CCNE2, CCR7, CCT6A, CD58, CDC16, CDC20, CDC40, CDC42SE1, CDCA7, CDK1, CEP120, CERK, CERS6, CFLAR, CHST12, CHTF8, CHTOP, CLK2, CLPTM1L, CLTC, CMAS, CNN2, CNOT11, CNST, COX17, COX19, CPEB4, CSGALNACT2, CSTF1, CTBP1, CTNND1, CUL1, CYP20A1, CYTIP, DDX28, DDX42, DDX56, DEDD, DENND3, DEPP1, DGKE, DIPK2A, DNAJC14, DOCK10, DPH1, DPP8, DYNLT1, DYRK1A, E2F2, EED, EIF4E2, EIF4ENIF1, ELAC2, ELL2, EML4, EP300, ERI1, ERLIN1, ESCO1, ESYT1, ETF1, F11R, FAF2, FAM168B, FAM216A, FAM217B, FANCF, FASTKD4, FEM1B, FNTA, FOSL2, FOXO1, FOXO3, FOXRED2, FRMD8, FZD6, G3BP1, GADD45A, GADD45B, GATA3, GDI1, GDI2, GEMIN4, GET4, GLCCI1, GLRX, GNB1, GOLPH3, GPR37, GSPT1, GTF3A, GTF3C2, GXYLT1, HCFC1, HDAC4, HILPDA, HJURP, HMGB3, HPDL, HYLS1, ICMT, ID3, IFIT5, IGBP1, IKZF3, IL10, IL16, IL2RB, IMP3, IMPDH1, INTS13, INTS15, IREB2, IRF2BP2, IRF2BPL, IRF4, ISG20, IST1, ITGA6, IVD, IWS1, JADE1, JPT2, KBTBD6, KIAA0040, KIF1B, KIF2C, KLF10, KLF13, KLHL21, KLHL28, KLHL42, KLHL8, KMT2A, KRAS, LAMTOR5, LARP1, LASP1, LCP1, LIMA1, LMO4, LNX2, LRBA, LRRC47, LTO1, MACF1, MACROD2, MAGEF1, MAK16, MAPK6, MAPKAPK2, MAX, MCM10, MCU, MDH2, MDM4, MEF2D, METTL14, METTL2A, MICB, MICOS10, MID1IP1, MIS18A, MND1, MPHOSPH8, MRFAP1L1, MRM2, MRPL1, MRPL15, MRPL46, MRPL58, MRPS17, MRPS2, MSC, MSMO1, MTA2, MTAP, MTFR2, MTPAP, MUS81, MYB, MYC, MYH9, MYL12A, NAA50, NAB1, NAB2, NCAPG, NCSTN, NDRG1, NDUFA8, NDUFAF1, NDUFAF4, NFATC3, NFE2L1, NFIB, NIFK, NIPSNAP2, NKRF, NOL11, NOP2, NRF1, NSD2, NSUN2, NUAK2, OAS2, OCIAD1, OVCA2, OXR1, PAFAH1B1, PALB2, PANK1, PCBD2, PCF11, PDCD2L, PEF1, PFKFB3, PGRMC2, PHACTR4, PHB1, PIK3C3, PIK3CG, PITPNB, PLD6, PLK1, PM20D2, POGK, POLR1B, POLR1D, PPP3R1, PPRC1, PRDM1, PRDX3, PRKAB1, PSIP1, PSMG3, PTK2B, PTRH2, PTTG1, PURA, PUS1, QKI, RAB3GAP2, RAB3IP, RAPH1, RASSF5, RBBP6, RBM15B, RBPJ, RCC2, REPIN1, RERE, RFWD3, RFXAP, RGL1, RGS16, RHOH, RIOX1, RNF126, RNF149, RNF34, RPAP3, RPP38, RPUSD2, RRS1, RTP4, RUMY3, S100PBP, S1PR1, SAMSN1, SCAF11, SCD, SDC1, SELENOS, SEPTIN7, SERTAD2, SETD1A, SETD7, SINHCAF, SKA3, SKI, SKIL, SLAIN1, SLBP, SLC16A6, SLC25A25, SLC25A40, SLC25A44, SLC38A1, SLC7A1, SNRNP200, SNTB1, SNX18, SOX12, SP2, SPCS3, SPEN, SPIN4, SPRED2, SPRTN, SPRY1, SQLE, SRD5A3, SRPRB, SRSF4, STARD7, STAT5B, STIL, STK24, STK4, STX12, STX16, SUPT16H, SYK, SYNCRIP, TADA2B, TAF15, TENT4A, TENT5C, TFCP2, TFDP1, TFRC, TGS1, THEM6, TIGD5, TIMM9, TM2D3, TMEM245, TMEM60, TNIP2, TOE1, TOMM70, TOP2A, TP53BP2, TPM4, TRAF3IP3, TRAPPC13, TRIB3, TRIM11, TRIM13, TRIM27, TRIM37, TTI1, TTPAL, TUBA4A, TUBB, TUBG1, TUBGCP3, TXNDC9, TXNIP, UBAP2L, UBE2T, UBE2V2, UBP1, UHRF2, URI1, USP25, UTP4, VDAC3, VDR, VIRMA, VMA22, VPS72, WDR1, WDR45B, WDR53, WDR89, XIAP, XPO6, YES1, YTHDF1, YWHAQ, ZBED1, ZBTB33, ZBTB4, ZBTB44, ZC3H8, ZC3HAV1, ZFAND3, ZFP36L2, ZFP91, ZIC2, ZKSCAN1, ZKSCAN2, ZKSCAN4, ZKSCAN5, ZMAT3, ZNF16, ZNF180, ZNF182, ZNF217, ZNF35, ZNF362, ZNF365, ZNF687, ZNF696, ZNF7, ZNF706, ZNF766, ZNF770, ZNF777, ZNF84, ZNF853, ZNF93, ZSCAN32

Column: 42003_2021_2853_MOESM8_ESM.xlsx-Sheet2-Neat_Assays
Caption: human patients and the amounts of inflammatory cytokines in the effusion are strong prognostic factors**5**  Supplementary Data 5
Genes (42): CCL11, CCL13, CCL19, CCL2, CCL20, CCL23, CCL25, CCL28, CCL4, CCL7, CCL8, CD244, CD274, CD40, CD5, CD6, CDCP1, CSF1, CST5, CXCL11, CXCL6, CXCL8, CXCL9, FGF19, FGF23, IL12B, IL18, IL20, IL20RA, IL2RB, IL4, IL5, IL7, KITLG, LIF, LTA, NRTN, NTF3, S100A12, TNF, TNFRSF9, TNFSF10

Column: 42003_2021_2853_MOESM8_ESM.xlsx-Sheet2-1_4_Assays
Caption: human patients and the amounts of inflammatory cytokines in the effusion are strong prognostic factors**5**  Supplementary Data 5
Genes (18): ARTN, AXIN1, CCL3, CXCL10, DNER, GDNF, HGF, IFNG, IL10RB, IL17A, IL6, MMP10, SIRT2, TGFA, TNFRSF11B, TNFSF12, TNFSF14, VEGFA

Column: 42003_2021_2853_MOESM8_ESM.xlsx-Sheet2-1_16_Assays
Caption: human patients and the amounts of inflammatory cytokines in the effusion are strong prognostic factors**5**  Supplementary Data 5
Genes (5): ADA, AXIN1, IL10, STAMBP, SULT1A1

Column: 42003_2021_2853_MOESM8_ESM.xlsx-Sheet2-Below_LOD
Caption: human patients and the amounts of inflammatory cytokines in the effusion are strong prognostic factors**5**  Supplementary Data 5
Genes (17): CD8A, CX3CL1, CXCL1, CXCL5, FGF5, IL10RA, IL13, IL17C, IL2, IL22RA1, IL33, LIFR, NGF, OSM, SLAMF1, TNFSF11, TSLP

Column: 42003_2021_2853_MOESM7_ESM.xls-BC-1_SLAM-seq_activated_gene-Unnamed_2
Caption: we next employed the thiol(SH)-linked alkylation for the metabolic sequencing of RNA (SLAM seq) method**4**  Supplementary Data 4
Genes (25): ADGRE5, AHNAK, ANXA1, ATF3, CHAC1, DDIT3, DUSP1, EGR1, FOS, FOSB, H1-2, H4C3, JUN, JUND, KLF6, MARCKSL1, MYADM, OSR2, PPP1R15A, RGS1, RPS25, SAT1, SRRM2, TSC22D3, TUBA1A

Column: 42003_2021_2853_MOESM7_ESM.xls-BCBL-1_SLAM-seq_activated-Unnamed_2
Caption: we next employed the thiol(SH)-linked alkylation for the metabolic sequencing of RNA (SLAM seq) method**4**  Supplementary Data 4
Genes (50): ADGRE5, AHNAK, ANXA1, C11orf96, CCL3, CFAP20, CTNNAL1, DDIT3, DDX55, DLST, DUSP1, EGR1, EMP1, FOS, FOSB, IP6K2, IVNS1ABP, JUN, JUND, KLF6, LMNA, MAFF, MEX3A, MSANTD4, NEU1, NFKBIA, NR4A1, NR4A2, OSER1, OSR2, PER1, PEX5L, PNRC1, PPP1R15A, PTGS2, RGS1, RGS2, RPL7, RSRC2, SLC2A3, SRGN, TIPARP, TMEM41A, TNFSF9, TOB2, TRIB1, TSC22D3, ZFP36, ZFP36L1, ZNHIT1

Column: 42003_2021_2853_MOESM4_ESM.xlsx-K-Rta-E7EWM1_1
Caption: antibody, respectively, before (K-Rta is absent) and after (K-Rta is present) triggering reactivation (Fig. **1**)  Supplementary Data 1
Genes (47): ADAR, BUB3, BUD31, CCAR2, CDC5L, CDC73, CHD3, CHD5, CSTF2, DDX18, DDX42, DDX47, FEN1, GTPBP4, HDAC1, HDAC2, HMGB2, ILF3, IRF4, MCM4, MED14, NAT10, NCOA2, NOP56, PML, PRPF31, PUF60, RAD50, RBM39, RBM4, RRP12, RTCB, SF3B1, SF3B2, SMARCB1, SMC1A, SNRPA, SNW1, SP100, SRRT, SSRP1, SUMO2, SUPT5H, TOP1, TRIM28, U2SURP, XRN2

Column: 42003_2021_2853_MOESM10_ESM.xlsx-Fig_3f-OD; 42003_2021_2853_MOESM10_ESM.xlsx-Fig_3f-Unnamed_8
Caption: plasmids (pFAST-BAC1 SMARCE1-His and pFAST-BAC1 SMARCC1-His) are deposited in the Addgene with ID numbers, 1**7**  Supplementary Data 7
Genes (5): SMARCA4, SMARCB1, SMARCC1, SMARCC2, SMARCE1

Column: 42003_2021_2853_MOESM10_ESM.xlsx-SFig5-Unnamed_6
Caption: plasmids (pFAST-BAC1 SMARCE1-His and pFAST-BAC1 SMARCC1-His) are deposited in the Addgene with ID numbers, 1**7**  Supplementary Data 7
Genes (6): ARTN, CST5, CXCL10, FGF19, HGF, IL12B

Column: 42003_2021_2853_MOESM5_ESM.xlsx-Add_gene_names-gene_name; 42003_2021_2853_MOESM5_ESM.xlsx-Add_gene_names_2-Unnamed_2
Caption: Consistent with the total RNA-seq results, MYC exhibited the most statistically significant down-regulation among **2**  Supplementary Data 2
Genes (94): ANKRD34A, ANP32A, ANXA2R, ARL4C, ARPC5, ARV1, AURKA, CBR4, CCDC138, CCDC25, CCN4, CCNA2, CD86, CDKN3, CEP152, CHTF8, COPS4, CPSF6, CTSC, DCAF17, DEPP1, DHX35, EEIG1, FAM217B, FASTKD3, FOXJ3, FRS2, FSAF1, GCH1, GSPT2, GTF2E1, HYLS1, ID3, IL15RA, IL16, IRF2BPL, KBTBD6, KCNMB3, KLHL9, MACF1, MAPK13, MLLT3, MMGT1, MRPL3, MRPL46, MSC, MTFR2, MTMR3, MYC, NMI, NT5C1B-RDH14, ORC4, OXR1, PARS2, PDCD10, PHF20L1, PIK3R2, PPP1R3D, PRDX3, PSMD3, PTER, RAB3IP, RASSF5, RBM12, RCSD1, RDH14, RHNO1, RNF14, RSBN1L, SCLY, SEL1L, SUPT20H, TATDN1, TBPL1, TBX3, TCEA1, TENT5C, TFAP4, TIPRL, TRAF3IP3, TUBGCP3, UBD, UMPS, USP2, VAMP3, VANGL1, VDAC3, VPS25, ZKSCAN4, ZNF100, ZNF331, ZNF43, ZNF510, ZSCAN32
